Paper: PMC12002456
Source: Rummagene, which extracts columns of genes from supplementary tables. Genes are given as human symbols even where the study used another organism, and not in the table's order.

Column: pone.0319752.s002.xls-Sheet1-Unnamed_1
Genes (425): NECTIN2 CD36 EHD4 CMBL SARS1 HEXB CD163 MAGI3 EDC3 TEKT2 SEPTIN8 POLE3 ACE2 CENPF GMFG PFKP SLC7A8 C3 GSDME ATRN WARS1 GM2A DPP4 HRAS NCALD ANXA5 EML5 CAPG CSRP1 MAGED2 THUMPD1 IKBIP CDKN1B ORM2 GBA3 CCDC170 LIPE C1QA S100A10 DYNLRB2 GRN SERPINB2 ADRM1 G3BP1 CTPS2 RPL27A SCGB1A1 AK7 ERH DDAH1 CA4 GET4 SACS CRB3 MYH10 PYGL S100A9 EIF4G1 SAMD7 C2CD2L DTNA PGRMC1 TREM1 PLP1 S100A4 PTPN2 RPS12 TPT1 ITIH3 HPX SFTPB BTBD9 NAP1L1 SLC22A13 RPL28 CWF19L1 GPR137C CDH13 AIG1 TPM2 PTGS1 S100A14 EEF1B2 ASNS HPD PSTPIP1 SAP30BP RPL37 SETD1A EIF5 SMC4 PDLIM3 CFP GNAS INPP5A ATP6V1F CPT1B ITGA1 GNLY SOD2 DHODH RAMP2 RPL12 CHI3L1 FHAD1 HSD17B13 NEFL IDE ARPC5 GCC2 ZKSCAN5 BST2 CTSD GSTA1 OSBPL3 FGG RPS17 TNC OTUD7B FMO1 RPL31 CDH5 S100A1 LCP1 CRELD2 LGMN SLC1A4 LRRC23 GNG7 SERPINH1 NASP NT5E IL18 CORO7 PLBD1 NFKB2 DECR1 CD74 SOD1 SLC4A1 HEXA APBB1IP CD82 LRRC59 SKAP2 PGD HSBP1 REEP6 TGM2 SCFD1 FABP4 CTSH GGT1 SERPINA3 PTPN1 P3H1 CYRIA LANCL1 TYROBP BSPRY COPE HK3 CLUH MRPL32 FYN RPS2 CDC42BPA MVP TMEM97 MPO ETHE1 CDK1 PLOD2 COL1A2 DNAH5 STAU1 DPEP1 TEKT3 GNS PALS1 GFER AIF1 HLTF CFAP58 C5AR1 CFB FAU BLVRA TSR1 FAM234A NF2 CLDN18 CALCRL THBD PADI4 IPO7 CD68 ERGIC3 PFKFB2 GC NDUFS6 STAB1 COL6A1 TECPR1 OS9 RPL34 RPS8 CAMP MYO19 PATJ TNFAIP2 STX4 PTBP1 MYL9 PCNA SMC2 SLC13A5 S100A8 PTPRB IL1RAP PLG PGLYRP1 GALNS GALNT1 CD47 CROCC TACSTD2 ACTG2 MFAP4 PLEKHM2 MYO1C PGM5 AOAH ASAH1 ACKR1 ARRB2 MCM7 DRG2 DHFR SUSD2 ETF1 RBP1 C5 UBE2H DNAJC1 CD177 CFH AMY2A TPPP3 CD14 DMD SBDS TF LY9 TSPAN15 FKBP5 SERPINB1 ALPK1 GAPDH GSPT1 NMT2 TNS1 KCTD12 KDELR1 FAS KPNA2 KIF2B CNTD1 ITGA8 PACSIN1 MELTF GP9 RRBP1 ADA RNF215 NRBF2 AZGP1 RRAS2 HSD17B2 SBSPON C6 KCNN1 SOS1 PRTN3 RPL10 NEMP2 MAOB OAT MMP9 ANPEP A2M SLC11A2 VNN2 PKM GMPPA RPS6 DPT CERS4 CREG1 ACTA2 HYPK CEP120 COL6A3 TPM1 ALOX5AP TOP2A ZBTB11 CP ENTPD3 CADM1 TFRC PES1 LMBRD2 UPP1 DMBT1 FHL1 HPGD AOC3 MMP27 S100A12 RGCC PSAP COTL1 SCN7A ENO1 NACA LRRN4 ADGRG6 DDX3X PRPH MYH14 SPTBN2 CAPN5 PCLO EMP2 RPS29 RDH8 PSD4 RSPH1 TNPO3 LDHA ABCA1 ALOX5 SPAG1 CFI CALM1 NTN4 LHPP LIMS1 CDR2 CAVIN2 VIT CAV1 CLEC3B GSTM3 CTSB SIGLEC5 HIGD1B CSF2RB ALDH2 SPHK1 KRT24 RPL6 PSAT1 ATP6V1G1 JAM3 RPL18A ZNF19 RPL38 FKBP10 C9 SPTB CCDC116 AMDHD2 ITGA2B NCF1 CUTA PPBP LTF TMEM119 MCM3 F11R RRAS MFSD6 SPTA1 TNXB TNS2 COL6A5 HMGXB4 TXNDC12 HBB APP MCEMP1 GPNMB GNAQ CES5A C4A COL6A2 F3 MYO9B NES RPL10A DCN WWP2 LAMTOR1 C8B NCF2 LCN2 NAA40 ASRGL1 SCPEP1 BCAT1 RPL8 STEAP4 ACOX1 EHD2 TBX19 PLD6 DAG1 C8A EPCAM SLC43A1 MYH11 SYK CIAO1

Column: pone.0319752.s003.xls-Sheet1-Unnamed_1; pone.0319752.s004.xls-Sheet1-Unnamed_1
Genes (361): AK7 CAV1 EIF4G1 HBB G3BP1 COL6A3 AIF1 TOP2A PTGS1 S100A9 LANCL1 ASRGL1 SLC7A8 ACOX1 NDUFS6 MFAP4 CAPN5 FYN ORM2 PCNA PFKP DECR1 NFKB2 CDK1 CPT1B MYH10 NMT2 SERPINH1 ITIH3 F11R ABCA1 FGG ADRM1 GSTA1 FAM234A MVP SERPINA3 MAGI3 CALCRL ZNF19 C4A CENPF CAPG DHFR COL1A2 DPT CD163 GP9 A2M SPHK1 KDELR1 CYRIA TXNDC12 RRAS2 STAB1 LDHA TSPAN15 HPD ALPK1 COTL1 UBE2H THBD FAS CREG1 DYNLRB2 GALNT1 SPAG1 ATP6V1G1 HPGD ZBTB11 NF2 CADM1 ENO1 PADI4 FKBP5 PSD4 SFTPB CTSD TMEM119 SOS1 LRRN4 RPL8 TACSTD2 CDC42BPA CDKN1B SYK NCF2 PPBP DPEP1 ALOX5 PSAT1 SLC11A2 RGCC DDAH1 AIG1 RAMP2 MMP27 MCM7 ACTA2 TF IL1RAP DPP4 LAMTOR1 MAGED2 RDH8 SERPINB1 RBP1 HRAS NCALD LRRC59 STEAP4 SCPEP1 TFRC TNC CTSB HSBP1 SOD1 HEXA C8B TGM2 CLUH NT5E OS9 SPTA1 MRPL32 SMC4 FHL1 GSDME RPL12 RPL10 HIGD1B SETD1A PYGL SEPTIN8 MYO1C OAT EEF1B2 STX4 MCM3 TMEM97 CEP120 GNS SPTB CD47 IDE CDH5 RPL10A SAP30BP ETHE1 MYL9 GFER ANXA5 PSTPIP1 OSBPL3 BLVRA GM2A RPS8 IPO7 EDC3 ERH CERS4 CAVIN2 ALDH2 AZGP1 DTNA SAMD7 CP TNPO3 RPL27A S100A10 LHPP CD177 FKBP10 GNAS GSTM3 ERGIC3 CFH CAMP NRBF2 PGRMC1 GMFG RPS29 TNFAIP2 MYO19 AOAH PLG INPP5A HSD17B13 CUTA LCP1 CHI3L1 RRBP1 WARS1 RPL28 NECTIN2 NEFL ASNS VNN2 NACA RRAS S100A8 EHD4 APP NES IL18 S100A4 LGMN SLC1A4 NAP1L1 ALOX5AP KCNN1 CLDN18 S100A14 CFP STAU1 SLC4A1 DRG2 C8A ITGA8 COL6A5 RPL38 COL6A2 TYROBP RPL6 NCF1 TPM1 PSAP BTBD9 GC SIGLEC5 UPP1 PLD6 BCAT1 PFKFB2 KPNA2 NTN4 C5AR1 PKM TPT1 PTPN2 EPCAM RPS2 TNS2 ACTG2 MMP9 PTPRB S100A1 COL6A1 CDR2 COPE HMGXB4 HK3 TPPP3 CSRP1 GAPDH MYO9B CTPS2 CSF2RB C5 JAM3 ETF1 C9 CD82 GNG7 HLTF SBDS AOC3 CMBL DAG1 DDX3X ATP6V1F PTPN1 MPO MCEMP1 CD68 ARPC5 HPX PTBP1 CTSH C1QA ATRN MYH11 SERPINB2 WWP2 EMP2 TNS1 FHAD1 CFB HYPK BST2 ACKR1 SCGB1A1 SPTBN2 CFI NAA40 PGD ITGA1 GALNS SOD2 PGLYRP1 SMC2 MAOB LCN2 C3 RPS6 PLOD2 HEXB CALM1 EIF5 GPNMB LIPE PLP1 CCDC170 CRELD2 CLEC3B CD74 ADA SARS1 GNLY ASAH1 F3 GET4 NASP GGT1 ACE2 SKAP2 CD36 ITGA2B TREM1 LTF TPM2 CIAO1 ARRB2 RPL31 TBX19 ANPEP GSPT1 DNAJC1 PLEKHM2 SUSD2 DCN GRN FABP4 DMBT1 CDH13 IKBIP RPL34 GMPPA CRB3 DHODH GNAQ DMD KRT24 EHD2 CD14 OTUD7B PES1 RPL18A C6 SLC22A13 TECPR1
